Paper: PMC6396006
Gene lists read by software from the paper's tables and supplementary files (Rummagene). Names were converted to human gene symbols, whatever the organism studied; row order is not kept.

Column: etm-17-03-2085.nxml--Unnamed_0
Caption: FAM107A, TSPAN14, DACT2, EP300, RASGRP1, CA10, ATM, OTOGL, KIF3B, SYDE2, MAST4, TSNAX, and LCOR (**Table I**)  The miRNA-200 and miRNA-182 target genesExternal gene IDKIAA1549AMOTL2NUMBNRN1TARBP1SAMD5KLHL5FAM107ATSPAN14DACT2EP300RASGRP1CA10ATMOTOGLKIF3BSYDE2MAST4TSNAXLCOR
Genes (20): RAMP3, SYDE2, ZNF274, PFN2, ZNF665, SPX, POGZ, MACF1, N4BP2, RSKR, TMEM225B, TSNAX, ACKR3, DENND4B, KRABD2, ACOXL, NMRK1, MAST4, RIN2, RNF145

Column: etm-17-03-2085.nxml--Unnamed_3
Genes (20): DACT2, CA10, NRN1, KIF3B, OTOGL, KLHL5, SYDE2, TSNAX, MAST4, EP300, ATM, FAM107A, AMOTL2, RASGRP1, TSPAN14, KIAA1549, LCOR, SAMD5, NUMB, TARBP1
